Paper: PMC12895683 (part 1 of 2)
Gene lists read by software from the paper's tables and supplementary files (Rummagene). Names were converted to human gene symbols, whatever the organism studied; row order is not kept.

Column: fimmu-16-1691663.nxml-Table_2-Symbol
Genes (6): IL2RA, LHX9, NUP210, PKD1, PPARG, SLC66A3

Column: fimmu-16-1691663.nxml-Table_3-Outco_Gene
Genes (7): ALAS1, ALDH7A1, LRFN3, PFKFB2, PKD1, PYGB, SLC2A4

Column: DataSheet1.csv--Located_Gene
Genes (500): ABCB6, ACACB, ACLY, ACO1, ACP5, ACSS1, ACSS2, ACTB, ACTG1, ADAM19, ADARB2, ADH1A, ADH1B, ADH1C, ADH4, ADH5, ADH6, ADORA2B, ADPGK, AGAP2, AGL, AGRN, AGXT, AGXT2, AHSP, AIF1, AK5, AKR1A1, ALAS1, ALDH1A3, ALDH1B1, ALDH2, ALDH3A1, ALDH3A2, ALDH3B1, ALDH3B2, ALDH7A1, ALDH9A1, ALDOA, ALDOB, ALDOC, ALG1, ALK, AMT, ANG, ANGPTL4, ANKRD1, ANKRD2, ANKRD46, ANKRD53, ARHGAP15, ARHGDIG, ARTN, ATF6, ATP10D, ATP1B2, B3GALT6, B3GAT1, B3GNT3, B4GALT1, B4GALT2, B4GALT4, B4GALT7, BCAS4, BEST1, BFSP1, BHMT, BIK, BPGM, BTN3A1, C1orf105, C22orf31, C2CD2L, CA5A, CA6, CABIN1, CACNA1H, CACNA1S, CALU, CAPN11, CAPN5, CASP2, CATSPERB, CBS, CCDC71, CCDC87, CD27, CD44, CD70, CD82, CDH16, CDK10, CDON, CENPA, CHDH, CHPF2, CHST1, CHST12, CHST2, CHST4, CHST6, CITED2, CLCN2, CLDN3, CLDN9, CLIC5, CLN6, CLPB, CMC1, COBL, COG2, COL21A1, COL5A1, COLQ, COPB2, COPZ2, CREB5, CRIP2, CRYGB, CS, CST2, CST7, CTSG, CUBN, CX3CL1, CYB5A, DCAF17, DCXR, DDIT4, DEPDC1, DHX35, DLAT, DLD, DMGDH, DPP6, DPYSL4, EFNA3, EFS, EGFR, EGLN3, ELAVL4, ELF3, EMB, ENO1, ENO2, ENO3, EPHB6, EPHX1, EXT1, EXT2, EYA2, F2, FAM162A, FBP1, FBP2, FGF22, FGF4, FGF6, FGR, FUT3, FUT8, G6PC2, GAL3ST1, GALE, GALK1, GALK2, GALM, GALR3, GAMT, GAPDH, GAPDHS, GARNL3, GATM, GCAT, GCK, GDPD3, GFAP, GFPT1, GIPR, GLDC, GLRX, GLS2, GMPPA, GMPPB, GMPR, GNE, GNMT, GNPDA1, GOT1, GOT2, GPA33, GPC1, GPD1, GPD2, GPR137B, GPR19, GPR45, GPT, GRIA1, GRID2, GRIN2D, GRK4, GRM5, GSDMD, GSTP1, GUSB, GYS1, HDLBP, HHLA1, HK1, HK2, HK3, HKDC1, HOMER1, HSPA5, HTR6, IDH1, IDH3A, IDH3B, IDUA, IER3, IGFBP3, IL10RA, IL23A, IL2RA, INSL3, IP6K2, IPCEF1, IRAK4, IRF2BP1, IRGC, IRS2, IRX4, ISG20, ITGA8, JOSD1, KDELR3, KHK, KIAA0513, KIF17, KIF2A, KLHL1, KLHL3, KREMEN2, KRT1, KRT13, KRT19, KRT5, KRT7, KRT8, LAMA3, LAMC3, LCOR, LCT, LDHA, LDHAL6A, LDHB, LDHC, LHPP, LHX9, LIMD1, LIN7B, LONP2, LPAR3, LRFN3, LRRC14, MAP3K14, MAPK8, MAPK8IP2, MATN4, MCF2L, MCTP1, MCTP2, MDH2, MDK, ME1, ME2, MED24, MERTK, MET, MFGE8, MIF, MOGAT2, MSH5, MX1, MXI1, MYCN, MYL10, NACC1, NANP, NASP, NDUFV3, NFASC, NOL3, NOL8, NPC1L1, NR4A1, NR5A1, NRXN2, NT5E, NUP107, NUP133, NUP155, NUP160, NUP205, NUP210, NUP214, NUP35, NUP50, NUP54, NUP62, NUP85, NUP93, NUP98, OGDH, OGDHL, OR11A1, OR3A2, OVGP1, P4HA1, P4HA2, P4HB, PAM, PC, PCK2, PDE6A, PDHA2, PDHB, PDIA5, PDK2, PES1, PFKFB2, PFKFB3, PFKFB4, PFKL, PFKP, PGAM1, PGAM2, PGLS, PGM1, PGM2, PGP, PHGDH, PHLDB1, PIPOX, PKD1, PKP1, PKP2, PLA2G4C, PLCB3, PLK3, PLOD1, PLOD2, PMM2, PNMT, POLR3K, POM121C, POR, PPARG, PPCDC, PPFIA4, PPIA, PPP1R13B, PPP2CA, PPP2CB, PPP2R1A, PPP2R1B, PRDM14, PRKACB, PRRX2, PSAT1, PTGFR, PTPRG, PTPRT, PYGB, PYGL, PYGM, QSOX1, RAB11FIP1, RAE1, RAI1, RALGDS, RASL10A, RASSF4, RB1, RBCK1, RIMS2, RNASEL, RNF125, RNPEPL1, RPRM, RRAGD, S100A14, SARDH, SDC1, SDC2, SDC3, SDHA, SDHB, SDHC, SDS, SEC13, SEH1L, SERPINA1, SERPINA4, SERPINB3, SERPING1, SETBP1, SETD4, SHMT1, SHOX2, SIRPB1, SIX1, SKIL, SLC16A10, SLC16A3, SLC16A8, SLC22A14, SLC22A17, SLC25A10, SLC25A13, SLC28A1, SLC29A3, SLC2A1, SLC2A2, SLC2A4, SLC2A5, SLC35A3, SLC37A4, SLC38A3, SLC5A8, SLC6A6, SLC7A9, SMN1, SNCB, SNX17, SNX24, SOD2, SOS2, SOX9, SP140L, SPAG4, SPRR1A, SRD5A3, SRR, STAG3, STARD3, STC1, STC2, SUCLA2, SUCLG1, SUCLG2, TACR3, TAF1C, TALDO1, TBX6, TCIRG1, TCL1A, TCL1B, TDRD7, TG, TGFA, TGFBI, TGFBRAP1, TNNT2, TNRC18, TNS4, TP53, TPBG, TPI1, TPST1, TREH, TRIM52, TRPM6, TSKS, TTLL3, TYRO3, UGP2, UPK1A, UQCRC1, USF2, USP29, USP6NL, VCAN, VLDLR, VPS52, WASL, WDR25, WDR91, WNT16, WNT2, XYLT2, YIPF3, ZCCHC24, ZKSCAN4, ZNF117, ZNF292, ZNF639, ZNF652, ZSCAN12

Column: DataSheet2.csv--Gene
Genes (502): ABCB6, ACACB, ACLY, ACO1, ACP5, ACSS1, ACSS2, ACTB, ACTG1, ADAM19, ADARB2, ADH1A, ADH1B, ADH1C, ADH4, ADH5, ADH6, ADORA2B, ADPGK, AGAP2, AGL, AGRN, AGXT, AGXT2, AHSP, AIF1, AK5, AKR1A1, ALAS1, ALDH1A3, ALDH1B1, ALDH2, ALDH3A1, ALDH3A2, ALDH3B1, ALDH3B2, ALDH7A1, ALDH9A1, ALDOA, ALDOB, ALDOC, ALG1, ALK, AMT, ANG, ANGPTL4, ANKRD1, ANKRD2, ANKRD46, ANKRD53, ARHGAP15, ARHGDIG, ARTN, ATF6, ATP10D, ATP1B2, B3GALT6, B3GAT1, B3GNT3, B4GALT1, B4GALT2, B4GALT4, B4GALT7, BCAS4, BEST1, BFSP1, BHMT, BIK, BPGM, BTN3A1, C1orf105, C22orf31, C2CD2L, CA5A, CA6, CABIN1, CACNA1H, CACNA1S, CALU, CAPN11, CAPN5, CASP2, CATSPERB, CBS, CCDC71, CCDC87, CD27, CD44, CD70, CD82, CDH16, CDK10, CDON, CENPA, CHDH, CHPF2, CHST1, CHST12, CHST2, CHST4, CHST6, CITED2, CLCN2, CLDN3, CLDN9, CLIC5, CLN6, CLPB, CMC1, COBL, COG2, COL21A1, COL5A1, COLQ, COPB2, COPZ2, CREB5, CRIP2, CRYGB, CS, CST2, CST7, CTSG, CUBN, CX3CL1, CYB5A, DCAF17, DCXR, DDIT4, DEPDC1, DHX35, DLAT, DLD, DMGDH, DNAJC28, DPP6, DPYSL4, EFNA3, EFS, EGFR, EGLN3, ELAVL4, ELF3, EMB, ENO1, ENO2, ENO3, EPHB6, EPHX1, EXT1, EXT2, EYA2, F2, FAM162A, FBP1, FBP2, FGF22, FGF4, FGF6, FGR, FUT3, FUT8, G6PC2, GAL3ST1, GALE, GALK1, GALK2, GALM, GALR3, GAMT, GAPDH, GAPDHS, GARNL3, GATM, GCAT, GCK, GDPD3, GFAP, GFPT1, GIPR, GLDC, GLRX, GLS2, GMPPA, GMPPB, GMPR, GNE, GNMT, GNPDA1, GOT1, GOT2, GPA33, GPC1, GPD1, GPD2, GPR137B, GPR19, GPR45, GPT, GRIA1, GRID2, GRIN2D, GRK4, GRM5, GSDMD, GSTP1, GUSB, GYS1, HDLBP, HHLA1, HK1, HK2, HK3, HKDC1, HOMER1, HSPA5, HTR6, IDH1, IDH3A, IDH3B, IDUA, IER3, IGFBP3, IL10RA, IL23A, IL2RA, INSL3, IP6K2, IPCEF1, IRAK4, IRF2BP1, IRGC, IRS2, IRX4, ISG20, ITGA8, JOSD1, KDELR3, KHK, KIAA0513, KIF17, KIF2A, KLHL1, KLHL3, KREMEN2, KRT1, KRT13, KRT19, KRT5, KRT7, KRT8, LAMA3, LAMC3, LCOR, LCT, LDHA, LDHAL6A, LDHB, LDHC, LHPP, LHX9, LIMD1, LIN7B, LONP2, LPAR3, LRFN3, LRRC14, MAP3K14, MAPK8, MAPK8IP2, MATN4, MCF2L, MCTP1, MCTP2, MDH2, MDK, ME1, ME2, MED24, MERTK, MET, MFGE8, MIF, MOGAT2, MSH5, MX1, MXI1, MYCN, MYL10, NACC1, NANP, NASP, NDUFV3, NFASC, NOL3, NOL8, NPC1L1, NR4A1, NR5A1, NRXN2, NT5E, NUP107, NUP133, NUP155, NUP160, NUP205, NUP210, NUP214, NUP35, NUP50, NUP54, NUP62, NUP85, NUP93, NUP98, OGDH, OGDHL, OR11A1, OR3A2, OVGP1, P4HA1, P4HA2, P4HB, PAM, PC, PCK2, PDE6A, PDHA2, PDHB, PDIA5, PDK2, PES1, PFKFB2, PFKFB3, PFKFB4, PFKL, PFKP, PGAM1, PGAM2, PGLS, PGM1, PGM2, PGP, PHGDH, PHLDB1, PIPOX, PKD1, PKP1, PKP2, PLA2G4C, PLCB3, PLK3, PLOD1, PLOD2, PMM2, PNMT, POLR3K, POM121C, POR, PPARG, PPCDC, PPFIA4, PPIA, PPP1R13B, PPP2CA, PPP2CB, PPP2R1A, PPP2R1B, PPP2R5D, PRDM14, PRKACB, PRRX2, PSAT1, PTGFR, PTPRG, PTPRT, PYGB, PYGL, PYGM, QSOX1, RAB11FIP1, RAE1, RAI1, RALGDS, RASL10A, RASSF4, RB1, RBCK1, RIMS2, RNASEL, RNF125, RNPEPL1, RPRM, RRAGD, S100A14, SARDH, SDC1, SDC2, SDC3, SDHA, SDHB, SDHC, SDS, SEC13, SEH1L, SERPINA1, SERPINA4, SERPINB3, SERPING1, SETBP1, SETD4, SHMT1, SHOX2, SIRPB1, SIX1, SKIL, SLC16A10, SLC16A3, SLC16A8, SLC22A14, SLC22A17, SLC25A10, SLC25A13, SLC28A1, SLC29A3, SLC2A1, SLC2A2, SLC2A4, SLC2A5, SLC35A3, SLC37A4, SLC38A3, SLC5A8, SLC6A6, SLC7A9, SMN1, SNCB, SNX17, SNX24, SOD2, SOS2, SOX9, SP140L, SPAG4, SPRR1A, SRD5A3, SRR, STAG3, STARD3, STC1, STC2, SUCLA2, SUCLG1, SUCLG2, TACR3, TAF1C, TALDO1, TBX6, TCIRG1, TCL1A, TCL1B, TDRD7, TG, TGFA, TGFBI, TGFBRAP1, TNNT2, TNRC18, TNS4, TP53, TPBG, TPI1, TPST1, TREH, TRIM52, TRPM6, TSKS, TTLL3, TYRO3, UGP2, UPK1A, UQCRC1, USF2, USP29, USP6NL, VCAN, VLDLR, VPS52, WASL, WDR25, WDR91, WNT16, WNT2, XYLT2, YIPF3, ZCCHC24, ZKSCAN4, ZNF117, ZNF292, ZNF639, ZNF652, ZSCAN12

Column: DataSheet2.csv--ENSEMBL
Genes (501): ABCB6, ACACB, ACLY, ACO1, ACP5, ACSS1, ACSS2, ACTB, ACTG1, ADAM19, ADARB2, ADH1A, ADH1B, ADH1C, ADH4, ADH5, ADH6, ADORA2B, ADPGK, AGAP2, AGL, AGRN, AGXT, AGXT2, AHSP, AIF1, AK5, AKR1A1, ALAS1, ALDH1A3, ALDH1B1, ALDH2, ALDH3A1, ALDH3A2, ALDH3B1, ALDH3B2, ALDH7A1, ALDH9A1, ALDOA, ALDOB, ALDOC, ALG1, ALK, AMT, ANG, ANGPTL4, ANKRD1, ANKRD2, ANKRD46, ANKRD53, ARHGAP15, ARHGDIG, ARTN, ATF6, ATP10D, ATP1B2, B3GALT6, B3GAT1, B3GNT3, B4GALT1, B4GALT2, B4GALT4, B4GALT7, BCAS4, BEST1, BFSP1, BHMT, BIK, BPGM, BTN3A1, C1orf105, C22orf31, C2CD2L, CA5A, CA6, CABIN1, CACNA1H, CACNA1S, CALU, CAPN11, CAPN5, CASP2, CATSPERB, CBS, CCDC71, CCDC87, CD27, CD44, CD70, CD82, CDH16, CDK10, CDON, CENPA, CHDH, CHPF2, CHST1, CHST12, CHST2, CHST4, CHST6, CITED2, CLCN2, CLDN3, CLDN9, CLIC5, CLN6, CLPB, CMC1, COBL, COG2, COL21A1, COL5A1, COLQ, COPB2, COPZ2, CREB5, CRIP2, CRYGB, CS, CST2, CST7, CTSG, CUBN, CX3CL1, CYB5A, DCAF17, DCXR, DDIT4, DEPDC1, DHX35, DLAT, DLD, DMGDH, DNAJC28, DPP6, DPYSL4, EFNA3, EFS, EGFR, EGLN3, ELAVL4, ELF3, EMB, ENO1, ENO2, ENO3, EPHB6, EPHX1, EXT1, EXT2, EYA2, F2, FAM162A, FBP1, FBP2, FGF22, FGF4, FGF6, FGR, FUT3, FUT8, G6PC2, GAL3ST1, GALE, GALK1, GALK2, GALM, GALR3, GAMT, GAPDH, GAPDHS, GARNL3, GATM, GCAT, GCK, GDPD3, GFAP, GFPT1, GIPR, GLDC, GLRX, GLS2, GMPPA, GMPPB, GMPR, GNE, GNMT, GNPDA1, GOT1, GOT2, GPA33, GPC1, GPD1, GPD2, GPR137B, GPR19, GPR45, GPT, GRIA1, GRID2, GRIN2D, GRK4, GRM5, GSDMD, GSTP1, GUSB, GYS1, HDLBP, HHLA1, HK1, HK2, HK3, HKDC1, HOMER1, HSPA5, HTR6, IDH1, IDH3A, IDH3B, IDUA, IER3, IGFBP3, IL10RA, IL23A, IL2RA, INSL3, IP6K2, IPCEF1, IRAK4, IRF2BP1, IRGC, IRS2, IRX4, ISG20, ITGA8, JOSD1, KDELR3, KHK, KIAA0513, KIF17, KIF2A, KLHL1, KLHL3, KREMEN2, KRT1, KRT13, KRT19, KRT5, KRT7, KRT8, LAMA3, LAMC3, LCOR, LCT, LDHA, LDHAL6A, LDHB, LDHC, LHPP, LHX9, LIMD1, LIN7B, LONP2, LPAR3, LRFN3, LRRC14, MAP3K14, MAPK8, MAPK8IP2, MATN4, MCF2L, MCTP1, MCTP2, MDH2, MDK, ME1, ME2, MED24, MERTK, MET, MFGE8, MIF, MOGAT2, MSH5, MX1, MXI1, MYCN, MYL10, NACC1, NANP, NASP, NDUFV3, NFASC, NOL3, NOL8, NPC1L1, NR4A1, NR5A1, NRXN2, NT5E, NUP107, NUP133, NUP155, NUP160, NUP205, NUP210, NUP214, NUP35, NUP50, NUP54, NUP62, NUP85, NUP93, NUP98, OGDH, OGDHL, OR11A1, OR3A2, OVGP1, P4HA1, P4HA2, P4HB, PAM, PC, PCK2, PDE6A, PDHA2, PDHB, PDIA5, PDK2, PES1, PFKFB2, PFKFB3, PFKFB4, PFKL, PFKP, PGAM1, PGAM2, PGLS, PGM1, PGM2, PGP, PHGDH, PHLDB1, PIPOX, PKD1, PKP1, PKP2, PLA2G4C, PLCB3, PLK3, PLOD1, PLOD2, PMM2, PNMT, POLR3K, POM121C, POR, PPARG, PPCDC, PPFIA4, PPIA, PPP1R13B, PPP2CA, PPP2CB, PPP2R1A, PPP2R1B, PPP2R5D, PRDM14, PRKACB, PRRX2, PSAT1, PTGFR, PTPRG, PTPRT, PYGB, PYGL, PYGM, QSOX1, RAB11FIP1, RAE1, RAI1, RALGDS, RASL10A, RASSF4, RB1, RBCK1, RIMS2, RNASEL, RNF125, RNPEPL1, RPRM, RRAGD, S100A14, SARDH, SDC1, SDC2, SDC3, SDHA, SDHB, SDHC, SDS, SEC13, SEH1L, SERPINA1, SERPINA4, SERPINB3, SERPING1, SETBP1, SETD4, SHMT1, SHOX2, SIRPB1, SIX1, SKIL, SLC16A10, SLC16A3, SLC16A8, SLC22A14, SLC22A17, SLC25A10, SLC25A13, SLC28A1, SLC29A3, SLC2A1, SLC2A2, SLC2A4, SLC2A5, SLC35A3, SLC37A4, SLC38A3, SLC5A8, SLC6A6, SLC7A9, SMN1, SNCB, SNX17, SNX24, SOD2, SOS2, SOX9, SP140L, SPAG4, SPRR1A, SRD5A3, SRR, STAG3, STARD3, STC1, STC2, SUCLA2, SUCLG1, SUCLG2, TACR3, TAF1C, TALDO1, TBX6, TCIRG1, TCL1A, TCL1B, TDRD7, TG, TGFA, TGFBI, TGFBRAP1, TNNT2, TNRC18, TNS4, TP53, TPBG, TPI1, TPST1, TREH, TRIM52, TRPM6, TSKS, TTLL3, TYRO3, UGP2, UPK1A, UQCRC1, USF2, USP29, USP6NL, VCAN, VLDLR, VPS52, WASL, WDR25, WDR91, WNT16, WNT2, XYLT2, YIPF3, ZCCHC24, ZKSCAN4, ZNF292, ZNF639, ZNF652, ZSCAN12

Column: DataSheet3.csv--Gene
Genes (499): ABCB6, ACACB, ACLY, ACO1, ACP5, ACSS1, ACSS2, ACTB, ACTG1, ADAM19, ADARB2, ADH1A, ADH1B, ADH1C, ADH4, ADH5, ADH6, ADORA2B, ADPGK, AGAP2, AGL, AGRN, AGXT, AGXT2, AHSP, AIF1, AK5, AKR1A1, ALAS1, ALDH1A3, ALDH1B1, ALDH2, ALDH3A1, ALDH3A2, ALDH3B1, ALDH3B2, ALDH7A1, ALDH9A1, ALDOA, ALDOB, ALDOC, ALG1, ALK, AMT, ANG, ANGPTL4, ANKRD1, ANKRD2, ANKRD46, ANKRD53, ARHGAP15, ARHGDIG, ARTN, ATF6, ATP10D, ATP1B2, B3GALT6, B3GAT1, B3GNT3, B4GALT1, B4GALT2, B4GALT4, B4GALT7, BCAS4, BEST1, BFSP1, BHMT, BIK, BPGM, BTN3A1, C1orf105, C22orf31, C2CD2L, CA5A, CA6, CABIN1, CACNA1H, CACNA1S, CALU, CAPN11, CAPN5, CASP2, CATSPERB, CBS, CCDC71, CCDC87, CD27, CD44, CD70, CD82, CDH16, CDK10, CDON, CENPA, CHDH, CHPF2, CHST1, CHST12, CHST2, CHST4, CHST6, CITED2, CLCN2, CLDN3, CLDN9, CLIC5, CLN6, CLPB, CMC1, COBL, COG2, COL21A1, COL5A1, COLQ, COPB2, COPZ2, CREB5, CRIP2, CRYGB, CS, CST2, CST7, CTSG, CUBN, CX3CL1, CYB5A, DCAF17, DCXR, DDIT4, DEPDC1, DHX35, DLAT, DLD, DMGDH, DPP6, DPYSL4, EFNA3, EFS, EGFR, EGLN3, ELAVL4, ELF3, EMB, ENO1, ENO2, ENO3, EPHB6, EPHX1, EXT1, EXT2, EYA2, F2, FAM162A, FBP1, FBP2, FGF22, FGF4, FGF6, FGR, FUT3, FUT8, G6PC2, GAL3ST1, GALE, GALK1, GALK2, GALM, GALR3, GAMT, GAPDH, GAPDHS, GARNL3, GATM, GCAT, GCK, GDPD3, GFAP, GFPT1, GIPR, GLDC, GLRX, GLS2, GMPPA, GMPPB, GMPR, GNE, GNMT, GNPDA1, GOT2, GPA33, GPC1, GPD1, GPD2, GPR137B, GPR19, GPR45, GPT, GRIA1, GRID2, GRIN2D, GRK4, GRM5, GSDMD, GSTP1, GUSB, GYS1, HDLBP, HHLA1, HK1, HK2, HK3, HKDC1, HOMER1, HSPA5, HTR6, IDH1, IDH3A, IDH3B, IDUA, IER3, IGFBP3, IL10RA, IL23A, IL2RA, INSL3, IP6K2, IPCEF1, IRAK4, IRF2BP1, IRGC, IRS2, IRX4, ISG20, ITGA8, JOSD1, KDELR3, KHK, KIAA0513, KIF17, KIF2A, KLHL1, KLHL3, KREMEN2, KRT1, KRT13, KRT19, KRT5, KRT7, KRT8, LAMA3, LAMC3, LCOR, LCT, LDHA, LDHAL6A, LDHB, LDHC, LHPP, LHX9, LIMD1, LIN7B, LONP2, LPAR3, LRFN3, LRRC14, MAP3K14, MAPK8, MAPK8IP2, MATN4, MCF2L, MCTP1, MCTP2, MDH2, MDK, ME1, ME2, MED24, MERTK, MET, MFGE8, MIF, MOGAT2, MSH5, MX1, MXI1, MYCN, MYL10, NACC1, NANP, NASP, NDUFV3, NFASC, NOL3, NOL8, NPC1L1, NR4A1, NR5A1, NRXN2, NT5E, NUP107, NUP133, NUP155, NUP160, NUP205, NUP210, NUP214, NUP35, NUP50, NUP54, NUP62, NUP85, NUP93, NUP98, OGDH, OGDHL, OR11A1, OR3A2, OVGP1, P4HA1, P4HA2, P4HB, PAM, PC, PCK2, PDE6A, PDHA2, PDHB, PDIA5, PDK2, PES1, PFKFB2, PFKFB3, PFKFB4, PFKL, PFKP, PGAM1, PGAM2, PGLS, PGM1, PGM2, PGP, PHGDH, PHLDB1, PIPOX, PKD1, PKP1, PKP2, PLA2G4C, PLCB3, PLK3, PLOD1, PLOD2, PMM2, PNMT, POLR3K, POM121C, POR, PPARG, PPCDC, PPFIA4, PPIA, PPP1R13B, PPP2CA, PPP2CB, PPP2R1A, PPP2R1B, PPP2R5D, PRDM14, PRKACB, PRRX2, PSAT1, PTGFR, PTPRG, PTPRT, PYGB, PYGL, PYGM, QSOX1, RAB11FIP1, RAE1, RAI1, RALGDS, RASL10A, RASSF4, RB1, RBCK1, RIMS2, RNASEL, RNF125, RNPEPL1, RPRM, RRAGD, S100A14, SARDH, SDC1, SDC2, SDC3, SDHA, SDHB, SDHC, SDS, SEC13, SEH1L, SERPINA1, SERPINA4, SERPINB3, SERPING1, SETBP1, SETD4, SHMT1, SHOX2, SIRPB1, SIX1, SKIL, SLC16A10, SLC16A3, SLC16A8, SLC22A14, SLC22A17, SLC25A10, SLC25A13, SLC28A1, SLC29A3, SLC2A1, SLC2A2, SLC2A4, SLC2A5, SLC35A3, SLC37A4, SLC38A3, SLC5A8, SLC6A6, SLC7A9, SMN1, SNCB, SNX17, SNX24, SOD2, SOS2, SOX9, SP140L, SPAG4, SPRR1A, SRD5A3, SRR, STAG3, STARD3, STC1, SUCLA2, SUCLG1, SUCLG2, TACR3, TAF1C, TALDO1, TBX6, TCIRG1, TCL1A, TCL1B, TDRD7, TG, TGFA, TGFBI, TGFBRAP1, TNNT2, TNRC18, TNS4, TP53, TPBG, TPI1, TPST1, TREH, TRIM52, TRPM6, TSKS, TTLL3, TYRO3, UGP2, UPK1A, UQCRC1, USF2, USP29, USP6NL, VCAN, VLDLR, VPS52, WASL, WDR25, WDR91, WNT16, WNT2, XYLT2, YIPF3, ZCCHC24, ZKSCAN4, ZNF117, ZNF292, ZNF639, ZNF652, ZSCAN12

Column: DataSheet3.csv--ENSEMBL
Genes (498): ABCB6, ACACB, ACLY, ACO1, ACP5, ACSS1, ACSS2, ACTB, ACTG1, ADAM19, ADARB2, ADH1A, ADH1B, ADH1C, ADH4, ADH5, ADH6, ADORA2B, ADPGK, AGAP2, AGL, AGRN, AGXT, AGXT2, AHSP, AIF1, AK5, AKR1A1, ALAS1, ALDH1A3, ALDH1B1, ALDH2, ALDH3A1, ALDH3A2, ALDH3B1, ALDH3B2, ALDH7A1, ALDH9A1, ALDOA, ALDOB, ALDOC, ALG1, ALK, AMT, ANG, ANGPTL4, ANKRD1, ANKRD2, ANKRD46, ANKRD53, ARHGAP15, ARHGDIG, ARTN, ATF6, ATP10D, ATP1B2, B3GALT6, B3GAT1, B3GNT3, B4GALT1, B4GALT2, B4GALT4, B4GALT7, BCAS4, BEST1, BFSP1, BHMT, BIK, BPGM, BTN3A1, C1orf105, C22orf31, C2CD2L, CA5A, CA6, CABIN1, CACNA1H, CACNA1S, CALU, CAPN11, CAPN5, CASP2, CATSPERB, CBS, CCDC71, CCDC87, CD27, CD44, CD70, CD82, CDH16, CDK10, CDON, CENPA, CHDH, CHPF2, CHST1, CHST12, CHST2, CHST4, CHST6, CITED2, CLCN2, CLDN3, CLDN9, CLIC5, CLN6, CLPB, CMC1, COBL, COG2, COL21A1, COL5A1, COLQ, COPB2, COPZ2, CREB5, CRIP2, CRYGB, CS, CST2, CST7, CTSG, CUBN, CX3CL1, CYB5A, DCAF17, DCXR, DDIT4, DEPDC1, DHX35, DLAT, DLD, DMGDH, DPP6, DPYSL4, EFNA3, EFS, EGFR, EGLN3, ELAVL4, ELF3, EMB, ENO1, ENO2, ENO3, EPHB6, EPHX1, EXT1, EXT2, EYA2, F2, FAM162A, FBP1, FBP2, FGF22, FGF4, FGF6, FGR, FUT3, FUT8, G6PC2, GAL3ST1, GALE, GALK1, GALK2, GALM, GALR3, GAMT, GAPDH, GAPDHS, GARNL3, GATM, GCAT, GCK, GDPD3, GFAP, GFPT1, GIPR, GLDC, GLRX, GLS2, GMPPA, GMPPB, GMPR, GNE, GNMT, GNPDA1, GOT2, GPA33, GPC1, GPD1, GPD2, GPR137B, GPR19, GPR45, GPT, GRIA1, GRID2, GRIN2D, GRK4, GRM5, GSDMD, GSTP1, GUSB, GYS1, HDLBP, HHLA1, HK1, HK2, HK3, HKDC1, HOMER1, HSPA5, HTR6, IDH1, IDH3A, IDH3B, IDUA, IER3, IGFBP3, IL10RA, IL23A, IL2RA, INSL3, IP6K2, IPCEF1, IRAK4, IRF2BP1, IRGC, IRS2, IRX4, ISG20, ITGA8, JOSD1, KDELR3, KHK, KIAA0513, KIF17, KIF2A, KLHL1, KLHL3, KREMEN2, KRT1, KRT13, KRT19, KRT5, KRT7, KRT8, LAMA3, LAMC3, LCOR, LCT, LDHA, LDHAL6A, LDHB, LDHC, LHPP, LHX9, LIMD1, LIN7B, LONP2, LPAR3, LRFN3, LRRC14, MAP3K14, MAPK8, MAPK8IP2, MATN4, MCF2L, MCTP1, MCTP2, MDH2, MDK, ME1, ME2, MED24, MERTK, MET, MFGE8, MIF, MOGAT2, MSH5, MX1, MXI1, MYCN, MYL10, NACC1, NANP, NASP, NDUFV3, NFASC, NOL3, NOL8, NPC1L1, NR4A1, NR5A1, NRXN2, NT5E, NUP107, NUP133, NUP155, NUP160, NUP205, NUP210, NUP214, NUP35, NUP50, NUP54, NUP62, NUP85, NUP93, NUP98, OGDH, OGDHL, OR11A1, OR3A2, OVGP1, P4HA1, P4HA2, P4HB, PAM, PC, PCK2, PDE6A, PDHA2, PDHB, PDIA5, PDK2, PES1, PFKFB2, PFKFB3, PFKFB4, PFKL, PFKP, PGAM1, PGAM2, PGLS, PGM1, PGM2, PGP, PHGDH, PHLDB1, PIPOX, PKD1, PKP1, PKP2, PLA2G4C, PLCB3, PLK3, PLOD1, PLOD2, PMM2, PNMT, POLR3K, POM121C, POR, PPARG, PPCDC, PPFIA4, PPIA, PPP1R13B, PPP2CA, PPP2CB, PPP2R1A, PPP2R1B, PPP2R5D, PRDM14, PRKACB, PRRX2, PSAT1, PTGFR, PTPRG, PTPRT, PYGB, PYGL, PYGM, QSOX1, RAB11FIP1, RAE1, RAI1, RALGDS, RASL10A, RASSF4, RB1, RBCK1, RIMS2, RNASEL, RNF125, RNPEPL1, RPRM, RRAGD, S100A14, SARDH, SDC1, SDC2, SDC3, SDHA, SDHB, SDHC, SDS, SEC13, SEH1L, SERPINA1, SERPINA4, SERPINB3, SERPING1, SETBP1, SETD4, SHMT1, SHOX2, SIRPB1, SIX1, SKIL, SLC16A10, SLC16A3, SLC16A8, SLC22A14, SLC22A17, SLC25A10, SLC25A13, SLC28A1, SLC29A3, SLC2A1, SLC2A2, SLC2A4, SLC2A5, SLC35A3, SLC37A4, SLC38A3, SLC5A8, SLC6A6, SLC7A9, SMN1, SNCB, SNX17, SNX24, SOD2, SOS2, SOX9, SP140L, SPAG4, SPRR1A, SRD5A3, SRR, STAG3, STARD3, STC1, SUCLA2, SUCLG1, SUCLG2, TACR3, TAF1C, TALDO1, TBX6, TCIRG1, TCL1A, TCL1B, TDRD7, TG, TGFA, TGFBI, TGFBRAP1, TNNT2, TNRC18, TNS4, TP53, TPBG, TPI1, TPST1, TREH, TRIM52, TRPM6, TSKS, TTLL3, TYRO3, UGP2, UPK1A, UQCRC1, USF2, USP29, USP6NL, VCAN, VLDLR, VPS52, WASL, WDR25, WDR91, WNT16, WNT2, XYLT2, YIPF3, ZCCHC24, ZKSCAN4, ZNF292, ZNF639, ZNF652, ZSCAN12

Column: DataSheet4.csv--probeID; DataSheet6.csv--probeID; DataSheet6.csv--Gene
Genes (496): ABCA5, ACACB, ACIN1, ACLY, ACO1, ACP5, ACSS1, ACSS2, ACTB, ACTG1, ADAM19, ADARB2, ADH5, ADM2, ADORA2B, ADPGK, AGL, AGRN, AHSP, AIF1, AIRIM, AK3, AK4, AK5, AKR1A1, ALAS1, ALDH1B1, ALDH2, ALDH3A2, ALDH3B1, ALDH7A1, ALDH9A1, ALDOB, ALDOC, ALG1L2, AMT, ANG, ANKRD46, ANKZF1, ANXA1, AOC1, ARHGAP15, ARPP19, ATF6, ATP10D, ATP1B2, ATP5F1A, ATP5F1D, AURKA, AURKB, B3GALT6, B3GAT1, B3GAT3, B3GNT3, B4GALT1, B4GALT4, B4GALT7, BCAS4, BEST1, BFSP1, BIK, BPGM, BPNT1, BTN3A1, C1orf105, C2CD2L, CA6, CABIN1, CACNA1H, CALU, CAPN11, CAPN5, CASP2, CASP6, CATSPERB, CBS, CCDC71, CD1B, CD27, CD44, CD70, CD82, CDC45, CDK10, CDON, CFAP70, CHDH, CHEK2, CHPF, CHPF2, CHST12, CHST2, CITED2, CLCN2, CLDN9, CLEC7A, CLIC5, CLN6, CLPB, CMC1, CNNM4, CNTLN, COBL, COG2, COL5A1, COLQ, COPB2, COPZ2, CPLANE2, CREB5, CRIP2, CST7, CTH, CTSG, CUBN, CXCL8, CXCR4, CYB5A, DCAF13, DCAF17, DCXR, DDIT4, DEPP1, DHX35, DHX57, DLAT, DLD, DLST, DNAJC16, DNAL4, DPYSL4, DSC2, ECD, EGLN3, ELF3, EMB, ENO1, ENO2, ENO3, ENO4, EPHB6, EPHX1, ERO1A, EXO5, EXT1, EXT2, EYA2, FAM162A, FAM204A, FAM222B, FBP1, FGF9, FGR, FKBP4, FUT8, GAL3ST1, GALE, GALK1, GALK2, GALM, GAMT, GAPDH, GATM, GCAT, GCK, GCLC, GDPD3, GFAP, GFPT1, GFUS, GIPR, GLCE, GLDC, GLRX, GLS2, GLYCTK, GMPPA, GMPR, GNE, GNMT, GNPDA1, GNPDA2, GOT1, GOT2, GPA33, GPAT3, GPC1, GPD2, GPI, GPR137B, GPR19, GRIN2D, GRK4, GSDMD, GSTP1, GUSB, GYS1, H3C4, HAX1, HDLBP, HIF1A, HK1, HK2, HK3, HKDC1, HS2ST1, HSPA5, HTR6, IDH1, IDH2, IDH3A, IDH3B, IDUA, IER3, IFIT2, IFNG, IGFBP3, IL10RA, IL23A, IL2RA, INO80B, INSL3, IP6K2, IPCEF1, IRAK4, IRF2BP1, IRS2, ISG20, JOSD1, KATNBL1, KHK, KIAA0513, KIF17, KIF2A, KLHL3, KLRB1, KREMEN2, KRT1, KRT5, KRT7, LAMC3, LDHA, LDHAL6A, LDHB, LDHC, LHPP, LIMD1, LIN7B, LONP2, LPAR3, LRFN3, LRRC14, LRRC37A2, MAP3K14, MAP3K20, MAPK8, MAPK8IP2, MARCHF2, MCF2L, MCTP1, MCTP2, MDH1, MDH2, ME1, ME2, MED23, MED24, MERTK, MFGE8, MFSD12, MIF, MNAT1, MPC1, MPC2, MPI, MSH5, MTRF1, MX1, MXI1, MYCT1, NACC1, NANP, NASP, NDC1, NDUFV3, NOL3, NOL8, NPIPA1, NT5E, NUMB, NUP107, NUP133, NUP153, NUP155, NUP160, NUP205, NUP210, NUP214, NUP35, NUP37, NUP42, NUP43, NUP50, NUP54, NUP58, NUP62, NUP85, NUP88, NUP93, NUP98, OGDH, OVGP1, OXCT2, P4HA1, P4HA2, PAK1IP1, PAM, PAXIP1, PCK2, PDHB, PDIA5, PDK2, PEBP1, PES1, PEX19, PFKFB2, PFKFB3, PFKFB4, PFKL, PFKM, PFKP, PGAM1, PGLS, PGM1, PGM2, PGM2L1, PGP, PHGDH, PHKG2, PIGV, PIN1, PKD1, PKP2, PLA2G4C, PLAA, PLCB3, PLK3, PLOD1, PLOD2, PMM2, PNMT, POGLUT1, POLR3K, POM121, POR, PPARG, PPCDC, PPFIA4, PPIA, PPP1R12B, PPP1R13B, PPP1R17, PPP2CA, PPP2CB, PPP2R1A, PPP2R1B, PPP2R5D, PRKAA1, PRPF38B, PRRG4, PSAT1, PSPH, PTGFR, PTPRG, PYGB, PYGL, QSOX1, RAB11FIP1, RAB14, RAE1, RAI1, RALGDS, RANBP2, RARS1, RASL10A, RASSF4, RB1, RBCK1, RNASEL, RNF125, RPE, RPRM, RRAGD, SAP30, SARDH, SDC2, SDC3, SDHA, SDHB, SDHC, SDS, SEC13, SEH1L, SERPINA1, SERPING1, SETBP1, SETD4, SHMT1, SHMT2, SIAH2, SIRPB1, SKIL, SLC16A1, SLC16A10, SLC16A3, SLC16A7, SLC22A14, SLC22A17, SLC25A13, SLC25A4, SLC29A3, SLC2A1, SLC2A3, SLC2A4, SLC2A5, SLC35A3, SLC35F6, SLC37A4, SLC66A3, SLC6A6, SLC7A9, SNX17, SOD1, SOS2, SP140L, SRD5A3, SRR, STAG3, STARD3, STEAP1B, STMN1, SUCLA2, SUCLG1, SUCLG2, SYNE3, TAF1C, TALDO1, TBX6, TCIRG1, TCL1A, TCL1B, TDRD7, TFF3, TG, TGFA, TGFBI, TGFBRAP1, TNS4, TP53, TPBG, TPI1, TPR, TPST1, TRIM52, TRPM6, TSKS, TTLL3, TXLNA, TXN, UGP2, UQCRC1, USF2, USP6NL, VCAN, VEGFA, VLDLR, VPS39, VPS52, WASL, WDR25, WDR91, WNT16, XYLT2, YIPF3, ZCCHC24, ZKSCAN4, ZNF248, ZNF286A, ZNF292, ZNF32, ZNF639, ZNF652, ZNF84, ZNF91, ZSCAN12, ZSWIM1
